Paper: PMC7502747
Gene lists read by software from the paper's tables and supplementary files (Rummagene). Names were converted to human gene symbols, whatever the organism studied; row order is not kept.

Column: pnas.2008523117.sd04.xlsx-Dataset_S4A-Upstream_Regulator
Genes (18): AR, CCL5, CD28, CEBPB, E2F3, ECSIT, GPER1, HSF1, HSP90B1, IL15, IL4, OGA, PC, PRKCD, RELA, SP1, SREBF1, TREM1

Column: pnas.2008523117.sd04.xlsx-Dataset_S4B-Master_Regulator
Genes (106): A2M, ADORA2A, ADRB2, AHI1, AKT1, ALOX12, API5, ATF4, ATM, BCAR1, BMX, CCL11, CCL2, CCND3, CCR2, CD24, CD34, CDKN1A, CHEK2, CHRM3, CHUK, COL18A1, COP1, CRP, CRTC2, CSNK2B, CSPG4, CTBP2, CXCL8, CXCR5, DDB2, ECSIT, ELANE, ENG, ERBB2, FERMT3, FGF21, FGF7, GNAS, GNRHR, GPER1, GPR34, HCK, HMMR, HSP90B1, HSPA5, HSPB1, HTR7, IGF1, IL17RD, IL3, IL32, IL6, IL7, ILK, ITGA2, ITGAV, ITGB1, ITK, JAK2, KLB, KLF5, KSR2, LEP, MAP3K3, MAPK9, MET, MGAT3, NCR1, NCR2, NOTCH3, NPPB, NTRK3, OSM, PAK4, PDGFB, PDPK1, PELI2, PGR, PIK3CB, PIK3CG, PRKACA, PRKACG, PRKCD, PRKCZ, PRKD3, PTPRS, RHOA, RNASE2, RNF40, RPTOR, S100A7, SELE, SERPINE2, SPHK1, SPN, SYNM, TLR9, TNIP2, TPSD1, TRPC1, TRPM2, TSLP, USP21, VEGFC, VTN

Column: pnas.2008523117.sd04.xlsx-Dataset_S4F-Upstream_Regulator
Genes (151): ADCYAP1, ADORA2A, AGT, ANGPT2, APC, APEX1, ATF6, ATP7B, BCL6, BDNF, BNIP3L, BRD2, CBL, CD38, CD5, CDK19, CEBPA, CFTR, CIITA, CLPP, CREB1, CSF3, CTNNB1, CTSG, CXCL12, CYP51A1, CYP7A1, DBI, EBI3, EDN1, EEF1A2, EGF, EGR1, EGR2, ERBB2, F2, F3, FBXW7, FGF2, FGF4, FGFR3, GATA3, GLI1, GNRH1, GPER1, HGF, HMOX1, HNF4A, HSF2, HSP90B1, HSPA9, IFNA2, IFNAR2, IFNL1, IGF1, IL12B, IL17A, IL1A, IL1B, IL2, IL5, IL6, INS, INSIG1, INSIG2, IRF1, IRF7, KLF3, LMNB1, LONP1, LYN, MAP2K1, MAPK1, MAPK7, MAPK8, MAPK9, MEF2D, MET, MFSD2A, MIF, MMP1, MOG, MTOR, MYC, MYCN, NCF1, NCR2, NFKBIA, NGF, NLRC5, NLRP12, NPPB, NR4A1, NRAS, NRG1, NUPR1, OGA, OMA1, PARP9, PAX5, PDX1, PEX5L, PF4, PML, PNN, POR, POU2AF1, PPARA, PPARGC1A, PRDM1, PRKAR2B, PTH, PTX3, RAF1, RELA, RICTOR, RNASEL, RPTOR, SCAP, SH3TC2, SIRT2, SMAD3, SMAD4, SMC3, SMURF2, SNAI1, SOX11, SP110, SPI1, SREBF1, SREBF2, SRF, STAT3, STAT4, STK11, TCF4, TCF7L2, TGFB1, THBS4, TIMP3, TLR3, TNFSF10, TNFSF11, TNNI3, TRAP1, TREM1, TRIM24, UCP1, USP22, WT1, XBP1

Column: pnas.2008523117.sd04.xlsx-Dataset_S4G-Master_Regulator
Genes (415): ABCC1, ABR, ACE2, ACOX1, ACSL4, ACTL6A, ACVR2A, ADCY5, ADCY6, ADGRB1, ADORA2A, ADRA2B, ADRA2C, AGER, AKAP12, AKR1B1, ALOX5, ANGPT2, ANK2, ANPEP, ANXA5, APEX1, APP, ARAP1, AREG, ARG2, ARHGEF18, ATF4, ATF6, ATP7B, AURKA, BAP1, BCL2, BCL6, BDKRB2, BIRC5, BMF, BNIP3L, BTG2, BTK, C1QBP, CAB39, CAB39L, CABIN1, CACTIN, CAT, CBL, CBLB, CBLL1, CCDC6, CCL18, CCN1, CCNA2, CCNG1, CCNT1, CD244, CD28, CD38, CD3D, CD3E, CD40LG, CD5, CD79A, CD79B, CDA, CDC14A, CDC14B, CDC25A, CDH16, CDH2, CDK19, CDK2, CDK9, CDKL5, CERT1, CETP, CHEK2, CIITA, CLK1, CLPP, CMPK2, CNN3, COL4A3, COL5A3, CR2, CRP, CSF3, CSNK2B, CST5, CTDSP1, CUEDC2, CUL3, CXCL8, CYP1A1, CYP3A5, CYP4F2, CYP51A1, DAXX, DBI, DCN, DGAT1, DGKA, DHX58, DMP1, DNAH8, DNAJA3, DNMT3B, DOK1, DPYD, DUSP10, E2F6, EBI3, EDN2, EEF1A2, EFNA1, EGR1, EGR3, ENO1, EPHB1, ERBB3, ERBB4, ERN2, ERRFI1, EYA2, EYA3, F2, FAM20B, FBXL14, FBXO32, FBXO7, FBXW11, FBXW7, FGF3, FHL1, FLCN, FMR1, FN1, FOSB, FOSL1, FOSL2, FPR1, FRAT2, G3BP1, GABPB1, GATA3, GCSAM, GDF15, GDF7, GGT1, GIP, GNL2, GNRHR, GPER1, GRIK1, GRK1, GRM7, GRM8, GRP, GZMA, H2AX, HAVCR1, HAX1, HDAC10, HDAC8, HLA-B, HLA-E, HLX, HNF4A, HPX, HSF2, HSP90AA1, HSP90B1, HSPBP1, HSPG2, IFI16, IFNA2, IFNAR2, IFNG, IGF1R, IGF2BP2, IGF2R, IKBKE, IL15, IL2, IL23A, IL27RA, IL4, IL5, IL5RA, IL9R, INSIG1, INSIG2, IRF2, IRF4, IRF7, IRF8, IRS4, ITGAV, ITGB3, ITM2B, KAT5, KDM2B, KEAP1, KLF3, KRAS, KRT5, LAMTOR2, LEMD3, LILRA2, LILRB1, LMNB1, LTBR, MAF, MAGI3, MAP2K1, MAP3K5, MAP4K4, MAPK1, MAPK12, MAPK3, MAS1, MDM2, MEF2D, MFN2, MFSD2A, MGMT, MLXIPL, MOB1A, MTA3, MTBP, MUSK, MYC, MYCBP, MYCN, MYOC, NBR1, NCK1, NCR1, NDST1, NEK11, NEK2, NEK8, NEU1, NEU3, NFE2L2, NFKB1, NFKBIA, NLRC5, NLRP12, NMBR, NOC2L, NOP53, NPHP1, NPPB, NPPC, NR1D1, NR4A1, NTRK3, NTS, OPRD1, ORMDL3, PAK4, PAPOLA, PARK7, PARP9, PAX5, PAXIP1, PDCD6IP, PDE6G, PDGFRB, PDK4, PDLIM2, PEX5L, PIEZO1, PIM2, PKIA, PLCB1, PLCD4, PLCG2, PLEKHG2, PLEKHG6, PML, PNN, POR, POU2AF1, PPIF, PPM1B, PPM1G, PRDM1, PRKAA1, PRKAA2, PRKAB1, PRKACA, PRKCZ, PRL, PRLR, PRMT1, PSEN2, PSMB9, PSMD4, PTEN, PTGFRN, PTPN11, PTPN12, PTPN2, PTPN4, PTPN9, PTPRA, PTPRK, PTPRM, PTPRZ1, PYCARD, RABL6, RAD21, RALB, RALGPS1, RAP1GAP, RAP2B, RASA1, RASGRF2, RASSF6, RBBP4, RBL1, RBM8A, RDX, REL, RFXANK, RFXAP, RHEB, RICTOR, RNASEH2B, RNASEL, RND3, RNF2, RNF8, ROCK1, RPL23, RPL5, RPS25, RPS6KB1, RPTOR, RRAD, RRAS2, RUNX1, SAFB, SAFB2, SBF1, SCAP, SDC2, SELPLG, SEMA3E, SERPINA5, SERPIND1, SESN2, SGCG, SGPL1, SH3TC2, SIKE1, SIRT2, SIRT7, SKAP1, SKP2, SLC2A4, SLC36A1, SLC36A4, SLC39A10, SLC39A4, SLPI, SMC3, SMURF2, SNX9, SOAT1, SOCS1, SOCS4, SPIB, SREBF2, SRMS, STIM2, STK11, TAL1, TBC1D7, TCF4, TCF7L2, TFRC, THBS4, TIMP3, TMBIM6, TNFSF10, TOPBP1, TP53RK, TRAF4, TRAP1, TRIM28, TRIM65, TRPC4AP, TSC2, TSC22D1, TXN, TXNRD1, UBE2H, UBE3C, UHMK1, UHRF2, ULBP1, ULK1, UNC5A, USP15, UTS2, VWF, WASL, YAF2, YWHAE, YWHAG, ZHX2, ZNF668

Column: pnas.2008523117.sd03.xlsx-PC-Bulk
Genes (202): ABCA5, ABCB9, ADAM28, AHNAK, AKAP19, AKNA, ALS2, ANXA2, APBA3, AQP3, ARHGAP42, ARL14EP, ARL4C, BACE2, BCR, BMP8B, BMPR1A, BTG2, CARD16, CBX7, CCDC28A, CCDC88A, CCR5, CCR9, CD300A, CD46, CD74, CD79A, CDC37L1, CEBPD, CERS6, CHAD, CLIP2, CLSTN1, CNP, COCH, COL18A1, COPS6, COX17, CTSH, CXCR3, CXCR4, DHCR24, DNMBP, DOK2, DYNLT1, ECHDC2, EIF3C, ERP44, FADS1, FADS2, FASN, FBXW8, FCER2, FCHSD2, FGD4, FMNL3, FZD7, GABPA, GFOD1, GLDC, GNPAT, GPATCH2, GPR15, GPRC5D, H2BC5, H4C12, HIBCH, HIVEP2, HMGB3, IGLL5, IKZF5, IL16, IL21R, INPP5B, INSIG1, IP6K1, IPMK, IRF4, ITGA4, ITGB1, ITM2C, ITPR3, JCHAIN, JHY, JUN, KCNN4, KDM4B, KDM5B, KLHL14, KRAS, LAMTOR3, LBH, LDLRAP1, LGMN, LILRB4, LPP, LRRC8C, LRRK1, LSR, LTK, MAN2A2, MANEA, MAP4K1, MARCHF5, MARCKS, MARS2, MCC, MEF2D, MICAL3, MOXD1, MRRF, NDC80, NDUFAF3, NEK6, NFKB1, NIFK, NSMCE4A, NTAN1, NUDT18, NUP42, OGA, ORAI2, PABIR2, PDP1, PER1, PERP, PFKFB2, PLAAT4, PLAC8, PNKD, PPARA, PPIB, PPM1K, PPP1R15A, PPP1R16B, PRDM2, PRMT3, PRR5, PTPRG, PXK, QTMAN, RAB14, RAP1GAP2, RB1, RCBTB2, RHOB, RIN3, RNF185, RNF38, RPL11, RPL24, RPL34, S100A6, S1PR1, SAMD12, SCD, SDC1, SDCBP, SEL1L3, SESN3, SIK3, SLC16A3, SLC39A10, SLC39A8, SLCO3A1, SMAD3, SMCHD1, SOCS5, SORT1, SOX5, SPTBN1, SQLE, SREBF2, SRGN, STAP1, STK38, TAGLN2, TBC1D14, TBX21, TCN2, THG1L, TIMM10, TIMM23, TIMP2, TMSB10, TNFRSF14, TNS3, TOB1, TP63, TPRA1, TREML2, TRIB2, TSPAN14, TSPAN18, UBA7, UCP2, UGT2B17, VANGL1, VCAN, VIM, VSIG1
